Gene lists read by software from the paper's tables and supplementary files (Rummagene). Names were converted to human gene symbols, whatever the organism studied; row order is not kept.

Genes (8): ATP5PF F10 F2 F3 F5 F7 F8 F9
Column: pharmaceutics-14-00911.nxml--Formulation
Caption: (96.37% polysorbate 20 and 3.63% sorbitan monooleate 80). The other formulations are described in **Table 3**  Arrangement of the optimization of the ESON with the amount of ESO, surfactants blend, water, droplets size, and PdI valuesF1F2F3F4F5F6F7F8F9F10

Paper: PMC9148016
